Source: Rummagene, which extracts columns of genes from supplementary tables. Genes are given as human symbols even where the study used another organism, and not in the table's order.

Genes (198): RPL14, UGCG, RPLP2, VWA8, CKAP4, TBC1D32, GULP1, RAI14, HACD3, CAPZA2, MICU3, CHD3, NIPAL4, SMC1B, TPD52L3, CEMIP, FLII, MKNK1, SF3B1, RPL32, ACTG1, INKA2, SLC25A11, TUBB, IL1RAP, RPS8, LMTK1, RCN2, DAB2, RPL34, NOC3L, FXR2, MTDH, ATP6V1A, CCDC47, TPM1, SNX9, GRN, MGST1, MYO1B, HSPA1L, OTOA, POLR2F, RPL6, SET, RPL19, RPL9, SLC25A1, CCDC24, TCP1, CBL, RPS26, MYO6, HKDC1, KHDRBS1, AP2A1, ASPH, YBX1, DDX17, GSN, WIPI1, PPP1R12A, TMX2, SYNCRIP, DDX46, ZC3H7A, UQCRC2, BAG2, NPM1, PALM3, ZNF517, AP2M1, MAP7, RPS3, RPS27, APOC3, CUL9, RPS11, HOXD11, MYL6, RPS14, UBA52, CAV1, RPL12, RPL13, ZNF783, ATP5F1C, RPS7, BRMS1L, DNAH2, RTL1, RPL23A, ARHGEF37, DOCK4, RPL4, MALRD1, RPL8, HNRNPDL, SLC25A3, PLEC, DRG1, ZC3HAV1, RPL18, RPL30, SEC16A, TUBA4A, GPR108, CLTB, ATXN3, SRPRA, TRIM21, MYO5A, AP2S1, ALB, MYH14, CALU, HNRNPM, ANP32E, RRBP1, PCNA, CDC42BPB, DDX3X, MYO5C, RPL11, RPS19, EP300, LRRC27, NCAM2, COL1A1, RPL18A, KTN1, RPL7A, ZNF428, CAMK2D, RPL13A, FLNA, HNRNPAB, SRSF1, TEX46, COXFA4, SEC62, RPS23, BDP1, ERH, RPS9, DHX9, RPL23, RPL35A, MYH10, VAV2, KHDRBS3, RPS6, EEF1D, LPCAT2, MYO1E, NYNRIN, SUPT5H, LMO7, LRRFIP2, RPS4X, SLC25A5, ZNF550, CLTA, SCYL1, RPS5, HSP90AB1, CLTC, RPL27A, RPS16, SATB1, TUFM, RPS3A, CCDC88C, MYO1C, RPL22, NUMB, MYH9, RPL3, MYH15, NAP1L1, PEF1, PABPC4L, PRKDC, FTCD, TAF15, GRM4, HBZ, RPS13, SRP14, CACNA1B, SCN8A, AP2A2, SPOCK2, PRKD1, EIF2S1, CLINT1, EXOC6B, ZNF536
Column: 41417_2023_680_MOESM3_ESM.xlsx-IgG-LAMC2-Gene_names

Paper: PMC10794146
